Paper: PMC12135171
Gene lists read by software from the paper's tables and supplementary files (Rummagene). Names were converted to human gene symbols, whatever the organism studied; row order is not kept.

Column: gkaf441_supplemental_file.pdf-9-Typing
Genes (26): HLA-E, HLA-DMB, HLA-DQB1, HLA-C, HLA-B, TAP2, HFE, MICA, HLA-DMA, HLA-A, MICB, HLA-DQA2, HLA-F, HLA-DRB1, HLA-DRA, HLA-DQB2, HLA-DPA1, HLA-DRB3, TAP1, HLA-DRB4, HLA-DRB5, HLA-G, HLA-DQA1, HLA-DOA, HLA-DPB1, HLA-DOB
